Source: Rummagene, which extracts columns of genes from supplementary tables. Genes are given as human symbols even where the study used another organism, and not in the table's order.

Genes (97): A1BG, A2M, AFM, AGRN, AGT, ALDOA, ALDOC, AMBP, APLP2, APOA1, APOA4, APOC3, AZGP1, C2, C3, C4B, C5, C6, C7, C8A, C8G, C9, CALML5, CD14, CFH, CFL1, CHRDL1, CNDP1, CNTN1, CP, CRYGS, DAG1, DPP7, DSC1, DSG1, DSP, EFEMP1, ENO1, F2, FAM3C, FBN1, FGA, FGB, FGG, FN1, HP, HPX, HRG, HSPA5, HSPG2, IGL, ITIH1, ITIH2, ITIH4, ITIH5, KLKB1, KNG1, LBP, LCAT, LCN1, LDHA, LDHB, LGALS3BP, LRG1, LRP2, LTBP2, LUM, MST1, NCAM1, NRCAM, NRXN3, NTM, PEBP1, PFN1, PGK1, PGLYRP2, PKM, PON1, PTPRZ1, RBP4, RELN, S100A7, SERPINA1, SERPINA3, SERPINA6, SERPINA7, SERPINB4, SERPINC1, SERPIND1, SERPINF2, SOD3, SPOCK1, SPON1, TXN, UBA52, VTN, YWHAZ
Column: mv-v30-17.nxml-Table_3-Gene_names

Paper: PMC10994682
